Source: Rummagene, which extracts columns of genes from supplementary tables. Genes are given as human symbols even where the study used another organism, and not in the table's order.

Genes (279): TIGAR, MARCHF5, YWHAE, RB1CC1, MTARC2, APP, ARFIP2, UQCRC1, DSP, TBC1D5, GSK3A, RHOT2, RPL11, AKT1, TRIM25, ATG14, MTX2, MUL1, RAB7B, USP8, ATG5, MAP2K2, EMC1, MFF, CHCHD3, BNIP3, USP36, CSNK2B, OPA1, TOMM7, SCAMP3, MAVS, RETREG1, PHB1, FUNDC2, MAPK14, MAP2K7, NAA10, NDUFV1, SREBF2, ATP5IF1, STX10, CHUK, ATAD3B, SLC25A46, STOM, MIEF1, FKBP8, MTX1, LMAN1, ATG3, RPL21, WDR26, VPS13C, CHAF1B, MAP1LC3C, ABCE1, PKM, GABARAP, MDH1, ACIN1, SRC, PRKAA2, CLINT1, BCL2, PRKCD, CRNKL1, STK4, SREBF1, HTRA2, VDAC3, CDC37, KRT15, MFN1, TDRKH, TRAP1, SRSF4, HNRNPM, ATP13A2, PI4KB, PI4K2A, GDI2, BCL2L1, WDR45, ATG4D, ATG4B, UBC, LRBA, TOMM20, GBA1, NRAS, NIPSNAP2, EPRS1, WIPI2, TOMM22, WDR45B, CCT3, MTERF3, RPL7, UBE2N, TOM1, FUNDC1, RPS27A, SUCLA2, RAB7A, VDAC2, RHOT1, PEX13, GAPDH, CCZ1B, TFRC, PRKAA1, OGT, CSNK2A1, SPATA18, RIMOC1, ATG9A, RNF41, SPATA33, ATG2A, BAG6, RPS5, FZD5, MRPL37, TIMM23, MRAS, NAXE, RRAS2, CSNK2A2, LDHA, HSP90AB1, DNM1L, HK2, ATAD3A, CANX, MAP1LC3B2, PELO, IDH2, BCAS3, UBB, NUP93, RRAS, FANCC, STT3B, SAMM50, PHAF1, SLC25A24, HRAS, MAP1LC3B, ATG2B, SLC25A4, HK1, PFKP, GDAP1, UQCRC2, SESN2, SNX7, TOMM70, MAP2K3, CERS1, CALCOCO2, PGAM5, TUBB4B, MAP1LC3A, ATG13, IMMT, TIMM44, FASN, MYH9, PINK1, RPL12, SIAH3, CLEC16A, YWHAZ, TSC2, TOMM6, CYP51A1, GABARAPL1, HNRNPU, SNCA, LONP1, STOML2, VDAC1, PRKN, ACTB, ABCD3, HNRNPH1, FBXW7, GLS, TOMM40, HUWE1, CISD2, MTPAP, HSPA8, VCP, CNOT4, FOXO3, SNX30, CTTN, VPS13D, ATF4, HSPA9, EIF2AK3, TP53, ATG7, ATG9B, LRPPRC, ALB, HSP90B1, UBXN6, ARIH1, SNX2, MFN2, NLRP3, FIS1, SLC25A5, PRPF8, TRIM27, JUN, MCM7, PIP4K2C, HDAC6, NBR1, MAPK9, MARK2, RNF31, HAX1, CAMKK2, HIF1A, ATG4A, UBA52, ULK1, WIPI1, ULK2, PARL, PARK7, RPL18, NAA16, FADS2, MITF, BLOC1S1, ATG16L1, MAPK8, LRRK2, SPTBN1, OCIAD1, VIM, TSPO, SQSTM1, MON2, EEF1A1, FUS, FXR2, PTRH2, PDK1, TAFAZZIN, NIPSNAP1, BNIP3L, HTT, FBXL4, RPS15A, AMBRA1, CTSK, RELA, UBXN1, CFL1, TUFM, PHB2, TFE3, BCL2L13, GABARAPL2, NPLOC4, SP1, MRPS2, TBC1D15, ATP1B1, PLEC, MON1A, IRGM
Column: mmc1.docx-1-MRGs; mmc3.txt--g

Genes (6): ADH5, DCXR, CAT, FUS, OGT, BCAT2
Column: mmc2.txt--Gene

Paper: PMC11107114
